Paper: PMC7329334
Source: Rummagene, which extracts columns of genes from supplementary tables. Genes are given as human symbols even where the study used another organism, and not in the table's order.

Column: aba4526_Table_S2.xlsx-Sheet_1-Unnamed_1
Caption: aba4526_Table_S2.xlsx
Genes (56): HSPG2 COL6A2 DCN SPARC DES LGALS1 FMOD COL12A1 LOXL1 TGM2 THBS1 MFAP2 COL17A1 VCAN COL6A1 LAMB1 FBLN5 ECM1 POSTN COL1A2 THBS2 COL3A1 COL5A1 FN1 FBLN1 DPT ASPN SPTAN1 FBN1 GAPDH EFEMP2 OGN NID1 PRELP CHAD COL1A1 COL5A2 ACTB EMILIN1 AGRN TNXB LAMA4 ANXA2 COL4A5 VIM LAMC1 COL18A1 LUM VTN LAMB2 EFEMP1 BGN SPP1 COL6A3 TGFBI COL14A1

Column: aba4526_Table_S1.xlsx-eNative_eECM-Unnamed_2
Caption: aba4526_Table_S1.xlsx
Genes (53): NID1 COL6A1 SPTAN1 FN1 COL12A1 COL14A1 HSPG2 COL5A1 LMNA COL8A1 LAMC2 LAMA3 LGALS1 COL6A3 COL6A2 COL1A2 COL4A2 THBS2 MFAP2 ACTB EMILIN1 TNXB FBN1 VIM FBLN5 ASPN PRELP COL18A1 SPARC BGN COL3A1 LAMA4 LAMC1 COL1A1 LTBP1 OGN LAMA2 LAMB2 TGFBI ANXA2 COL5A2 DPT LAMA5 DCN ABI3BP NID2 VCAN FMOD POSTN GAPDH LAMB1 LGALS3 LUM
